Gene lists read by software from the paper's tables and supplementary files (Rummagene). Names were converted to human gene symbols, whatever the organism studied; row order is not kept.

Genes (47): AKT1, ATG12, ATG16L1, ATG16L2, ATG2A, ATG2B, ATG3, ATG4A, ATG4B, ATG4D, ATG5, ATG7, BECN1, CD14, CIITA, CLN3, CTR9, DRAM1, HLA-DMA, HLA-DMB, HLA-DOA, HLA-DOB, HLA-DPA1, HLA-DPB1, HLA-DQB1, HLA-DRA, HLA-DRB1, MAP1LC3A, MAP1LC3B, MYD88, PIK3R1, RAB24, RFX1, RFX2, RFX3, RFX5, RFXANK, RGS19, TLR1, TLR2, TLR3, TLR4, TLR5, TLR6, TLR7, TLR8, WIPI1
Column: v1.xml-Table_1-Symbol

Paper: PMC2774735
